Source: Rummagene, which extracts columns of genes from supplementary tables. Genes are given as human symbols even where the study used another organism, and not in the table's order.

Genes (217): MT1X, NDUFS4, PKM, KDELR2, RPS21, COPS8, DECR1, RPL38, SNW1, GSTK1, RRAGB, CSTF3, CLPTM1, MAP7D1, CDCA5, KIF15, HRNR, MRPL11, MPI, MAP7D3, HINT1, MYH11, BUD31, NDUFA7, EXOC7, ZYX, RAB11A, PCLAF, TARDBP, TIMM23, TRMT5, NUP42, CHM, FUNDC2, KRT6A, WFS1, GFM2, U2AF2, ABCC1, IDH2, QRICH2, INCENP, PSIP1, RPL7L1, THYN1, COG5, PRSS1, RPS20, SSU72, TRAPPC4, EPB41L5, HNRNPC, MRPL14, HNRNPA0, SSR1, GTF2H3, BAIAP2L1, TACO1, NOL10, IQGAP3, HEXB, ATCAY, BTF3L4, PAWR, MEPCE, ELMO2, DDT, MARK3, SPG7, GTF2F1, TANGO6, COMMD2, CRIP2, NSRP1, HMGN2, TCOF1, CHMP4B, H3C1, DNAJA4, CWC25, ESS2, SRSF11, KCTD3, VPS37B, WDR54, NLN, HNRNPA3, EIF4H, RIOK2, PPP6R2, HERC1, HNRNPAB, RIOK1, ANAPC5, PRDX4, RBM22, RPS23, MRPL55, RAB3A, LRPAP1, H3C15, KRT75, MED6, CA2, KEAP1, HP1BP3, CHEK1, SGTA, POLR2K, UFM1, FIP1L1, SHOC2, ATG101, LUC7L3, ENO3, NOP10, CDV3, ABCF2, RIPK1, RTF2, ADD3, MEMO1, PQBP1, NCAPH, ACAD10, MFF, HSD17B12, DNAJA2, PSPC1, SCAMP2, RBM12B, KRT10, H3-3A, COX7C, ANP32A, SIRT3, LSM4, JPT2, RRP9, EIF2AK4, STT3A, NEMF, TBCA, EXOSC3, SLC25A3, TTN, SLC1A5, TJP2, ZNF706, MMAB, MKRN2, ZFC3H1, PEX14, TCERG1, CFAP298, GSPT2, POLD3, CHAF1A, MALT1, DHCR7, LMCD1, SUCLG2, BIN3, FKBP3, CAST, PRKACA, ZMYM4, EIF4ENIF1, UBE2E3, TBPL1, KAT2A, PLGRKT, GGH, KRT9, COASY, KRT2, ANXA6, UBE2D1, SRGAP2, DNAJB4, HNRNPK, IP6K1, TTC13, STT3B, KRT77, TIAL1, HINT2, GTF2F2, TBC1D7, COQ8A, CTH, R3HDM1, UCK1, MRPL40, SNRPB, LMNA, COQ6, RPL28, HARS2, YWHAB, H2AX, NAA35, CAMLG, SEPHS2, MTIF2, RBM42, MINPP1, KRT1, MT-CO1, UNG, PSMB7, CHMP1A, PRCC, PREB, KRT5, IFT74, EMD
Column: 11357_2025_1737_MOESM2_ESM.xlsx-PE7_vs_NPE-Gene

Paper: PMC12972399
